Paper: PMC4527534
Source: Rummagene, which extracts columns of genes from supplementary tables. Genes are given as human symbols even where the study used another organism, and not in the table's order.

Column: NIHMS560215-supplement-10.xlsx-Supp_Table_S2-Unnamed_5
Caption: we relaxed our HD detection threshold to CN<1.0, which yielded no further HD genes (**Supplementary Table S1**)
Genes (113): RAX ATP8A2 VILL MACROH2A1 SLC22A16 POU4F2 FBLN2 PRLHR SFRP2 HYAL2 NKX6-2 FAM222A KRT86 UTF1 NOVA2 NR2E1 FSD1 ANGPTL2 SALL3 NTSR1 TLX3 CCNA1 TNFSF13 CDO1 GAL3ST3 FAIM2 RASSF1 FOXL1 GRIN3A NMBR GPR63 GJB6 LAMA2 TUBB6 SOX1 GJD2 GALR1 DIO3 SMOC2 PCDH8 DPYSL4 CPXM2 PODN GRIK2 ABCA3 EOMES COMP SCN4B GBX2 PRKAR1B ADRA2C GAS7 SHANK2 ZFP42 TCERG1L GRM6 CMTM2 ZNF574 NETO1 SORCS3 GSC2 GSX1 KCNC3 NFAM1 MEDAG GRP GRIA1 GRM7 MEGF11 AJAP1 PGLYRP1 SCARA5 ARHGEF15 CSPG5 PCDHB3 HBA1 FBXW10 SLC67A1 SMPD3 NPR2 CDKN2A PKMYT1 ASCL2 DCC PEAK3 EYA4 ST8SIA5 ALDH1A3 PCDHB15 PAX7 WBP1L KLHL1 MYOD1 SLC2A14 GDF3 HSPA12B ZNF177 DLK1 DRD4 GATA4 CADPS GUCY2D SPMIP5 FBXW10B HBQ1 NEFM WRAP73 KLHDC7B COX7A1 WNK2 RUNX3 GREM1 NEUROG1

Column: NIHMS560215-supplement-10.xlsx-Supp_Table_S2-Unnamed_9
Caption: we relaxed our HD detection threshold to CN<1.0, which yielded no further HD genes (**Supplementary Table S1**)
Genes (112): CDO1 DRD4 ALDH1A3 HYAL2 CDKN2A SCARA5 POU4F2 SORCS3 EYA4 ANGPTL2 PAX7 ZFP42 NR2E1 GALR1 PCDHB3 DCC NEFM CADPS GDF3 FBLN2 MYOD1 KLHL1 GBX2 PODN PCDHB15 NTSR1 PRKAR1B NEUROG1 GRM7 DPYSL4 KLHDC7B RUNX3 MEDAG GAS7 AJAP1 WRAP73 NETO1 RASSF1 ABCA3 SMPD3 GJD2 NMBR PRLHR EOMES LAMA2 PKMYT1 SCN4B GATA4 ASCL2 PCDH8 SOX1 ARHGEF15 DLK1 GAL3ST3 CCNA1 VILL GSX1 GSC2 PEAK3 NFAM1 SMOC2 WNK2 FOXL1 HBA1 ATP8A2 FSD1 COX7A1 FAIM2 MACROH2A1 KRT86 SLC67A1 SLC2A14 COMP ADRA2C RAX GPR63 GRIN3A TUBB6 GRIA1 SHANK2 PGLYRP1 FAM222A NPR2 MEGF11 GUCY2D SLC22A16 GRIK2 TLX3 ZNF177 ST8SIA5 CSPG5 HBQ1 NOVA2 ZNF574 GRM6 GRP WBP1L SFRP2 SPMIP5 KCNC3 CPXM2 UTF1 TCERG1L SALL3 HSPA12B DIO3 CMTM2 FBXW10 NKX6-2 GJB6 TNFSF12-TNFSF13 GREM1

Column: NIHMS560215-supplement-12.xls-Supp_Table_S4-Unnamed_1
Caption: in AC cancer cells after treatment with a de-methylating agent (5-azacytidine) (Supplementary Figure. S2, **Supplemental Table S3**)
Genes (26): NPAS3 KLHL41 GADD45A DDAH1 EMSY SOX9 KDM4C CKMT1A SEC14L1 AGAP1 FOXO1 KMT5B CEP135 DPY19L1 NSD3 ZFP64 DENR HSPD1 NEK9 PLEKHA8 MAP4K4 HNRNPA2B1 FAM13A NRXN3 MAP2K5 LRP2BP
